Source: Rummagene, which extracts columns of genes from supplementary tables. Genes are given as human symbols even where the study used another organism, and not in the table's order.

Genes (5): ALAS1, APOB, DMD, SMN2, TTR
Column: main.nxml--Unnamed_2
Caption: **Table 4**  Cellular proteins that bind PS ASOsProteinASGPREGFRLDLRM6PRTLRsStabilinSRBNucleolin

Genes (5): ASGR1, CCT4, EGFR, LDLR, M6PR
Column: main.nxml--A_PS_ASO_binding_proteins_localized_to_plasma_membranes
Caption: **Table 4**  Cellular proteins that bind PS ASOsProteinASGPREGFRLDLRM6PRTLRsStabilinSRBNucleolin

Paper: PMC8005817
